Source: Rummagene, which extracts columns of genes from supplementary tables. Genes are given as human symbols even where the study used another organism, and not in the table's order.

Genes (6): KIT, MC1R, PLOD1, RAPGEF5, ASIP, MSTN
Column: 41598_2024_Article_73645.nxml-Table_2-Gene

Paper: PMC11447028
